Source: Rummagene, which extracts columns of genes from supplementary tables. Genes are given as human symbols even where the study used another organism, and not in the table's order.

Genes (406): CLN3 FLVCR1 FLVCR2 MFSD1 MFSD11 MFSD12 MFSD2A MFSD2B MFSD6 MFSD6L MFSD8 MTCH1 MTCH2 OCA2 RHAG RHBG RHCG SLC10A1 SLC10A2 SLC10A3 SLC10A4 SLC10A5 SLC10A6 SLC10A7 SLC11A1 SLC11A2 SLC12A1 SLC12A2 SLC12A3 SLC12A4 SLC12A5 SLC12A6 SLC12A7 SLC12A8 SLC12A9 SLC13A1 SLC13A2 SLC13A3 SLC13A4 SLC13A5 SLC14A1 SLC14A2 SLC15A1 SLC15A2 SLC15A3 SLC15A4 SLC15A5 SLC16A1 SLC16A10 SLC16A11 SLC16A12 SLC16A13 SLC16A14 SLC16A2 SLC16A3 SLC16A4 SLC16A5 SLC16A6 SLC16A7 SLC16A8 SLC16A9 SLC17A1 SLC17A2 SLC17A3 SLC17A4 SLC17A5 SLC17A6 SLC17A7 SLC17A8 SLC17A9 SLC18A1 SLC18A2 SLC18A3 SLC18B1 SLC19A1 SLC19A2 SLC19A3 SLC1A1 SLC1A2 SLC1A3 SLC1A4 SLC1A5 SLC1A6 SLC1A7 SLC20A1 SLC20A2 SLC22A1 SLC22A10 SLC22A11 SLC22A12 SLC22A13 SLC22A14 SLC22A15 SLC22A16 SLC22A17 SLC22A2 SLC22A23 SLC22A24 SLC22A25 SLC22A3 SLC22A31 SLC22A4 SLC22A5 SLC22A6 SLC22A7 SLC22A8 SLC22A9 SLC23A1 SLC23A2 SLC23A3 SLC24A1 SLC24A2 SLC24A3 SLC24A4 SLC24A5 SLC25A1 SLC25A10 SLC25A11 SLC25A12 SLC25A13 SLC25A14 SLC25A15 SLC25A16 SLC25A17 SLC25A18 SLC25A19 SLC25A2 SLC25A20 SLC25A21 SLC25A22 SLC25A23 SLC25A24 SLC25A25 SLC25A26 SLC25A27 SLC25A28 SLC25A29 SLC25A3 SLC25A30 SLC25A31 SLC25A32 SLC25A33 SLC25A34 SLC25A35 SLC25A36 SLC25A37 SLC25A38 SLC25A39 SLC25A4 SLC25A40 SLC25A41 SLC25A42 SLC25A43 SLC25A44 SLC25A45 SLC25A46 SLC25A47 SLC25A48 SLC25A5 SLC25A51 SLC25A52 SLC25A53 SLC25A6 SLC26A1 SLC26A11 SLC26A2 SLC26A3 SLC26A4 SLC26A5 SLC26A6 SLC26A7 SLC26A8 SLC26A9 SLC27A1 SLC27A2 SLC27A3 SLC27A4 SLC27A5 SLC27A6 SLC28A1 SLC28A2 SLC28A3 SLC29A1 SLC29A2 SLC29A3 SLC29A4 SLC2A1 SLC2A10 SLC2A11 SLC2A12 SLC2A13 SLC2A14 SLC2A2 SLC2A3 SLC2A4 SLC2A5 SLC2A6 SLC2A7 SLC2A8 SLC2A9 SLC30A1 SLC30A10 SLC30A2 SLC30A3 SLC30A4 SLC30A5 SLC30A6 SLC30A7 SLC30A8 SLC30A9 SLC31A1 SLC31A2 SLC32A1 SLC33A1 SLC33A2 SLC34A1 SLC34A2 SLC34A3 SLC35A1 SLC35A2 SLC35A3 SLC35A4 SLC35A5 SLC35B1 SLC35B2 SLC35B3 SLC35B4 SLC35C1 SLC35D1 SLC35D2 SLC35D3 SLC35E1 SLC35E2B SLC35E3 SLC35E4 SLC35F1 SLC35F2 SLC35F3 SLC35F4 SLC35F5 SLC35F6 SLC35G1 SLC35G2 SLC35G3 SLC35G5 SLC35H1 SLC36A1 SLC36A2 SLC36A3 SLC36A4 SLC37A1 SLC37A2 SLC37A3 SLC38A10 SLC38A11 SLC38A12 SLC38A2 SLC38A3 SLC38A5 SLC38A6 SLC38A7 SLC38A9 SLC39A1 SLC39A10 SLC39A11 SLC39A12 SLC39A13 SLC39A14 SLC39A2 SLC39A3 SLC39A4 SLC39A5 SLC39A7 SLC39A8 SLC3A1 SLC3A2 SLC40A1 SLC41A1 SLC41A2 SLC41A3 SLC43A1 SLC43A2 SLC43A3 SLC44A1 SLC44A2 SLC44A3 SLC44A4 SLC44A5 SLC45A1 SLC45A2 SLC45A3 SLC45A4 SLC46A2 SLC46A3 SLC47A1 SLC47A2 SLC48A1 SLC49A3 SLC49A4 SLC4A1 SLC4A10 SLC4A11 SLC4A2 SLC4A3 SLC4A4 SLC4A5 SLC4A7 SLC4A8 SLC4A9 SLC50A1 SLC51A SLC51B SLC52A1 SLC52A2 SLC52A3 SLC5A1 SLC5A10 SLC5A11 SLC5A12 SLC5A2 SLC5A3 SLC5A4 SLC5A5 SLC5A6 SLC5A7 SLC5A8 SLC5A9 SLC60A1 SLC60A2 SLC61A1 SLC67A1 SLC67A2 SLC68A1 SLC6A1 SLC6A11 SLC6A12 SLC6A13 SLC6A14 SLC6A15 SLC6A16 SLC6A17 SLC6A18 SLC6A19 SLC6A2 SLC6A20 SLC6A3 SLC6A4 SLC6A5 SLC6A6 SLC6A7 SLC6A8 SLC6A9 SLC71A1 SLC71A2 SLC75A1 SLC7A1 SLC7A10 SLC7A11 SLC7A13 SLC7A14 SLC7A2 SLC7A3 SLC7A4 SLC7A5 SLC7A6 SLC7A7 SLC7A8 SLC7A9 SLC8A1 SLC8A2 SLC8A3 SLC8B1 SLC9A1 SLC9A2 SLC9A3 SLC9A4 SLC9A5 SLC9A6 SLC9A7 SLC9A8 SLC9A9 SLC9B1 SLC9B2 SLC9C1 SLC9C2 SLCO1A2 SLCO1B1 SLCO1B3 SLCO1C1 SLCO2A1 SLCO3A1 SLCO4A1 SLCO4C1 SLCO5A1 SLCO6A1 SPNS1 SPNS2 SPNS3 SV2A SV2B SV2C SVOP SVOPL UCP1 UNC93A UNC93B1
Column: mmc2.xlsx-RNA_tissues-ENSG; mmc2.xlsx-RNA_tissues-Gene; mmc2.xlsx-RNA_cell_lines-ENSG; mmc2.xlsx-RNA_cell_lines-Gene
Caption: begin with the following general comments (the full datasets are given in Supplemental Information: **Tables S1**)  Table S1. Expression Profiles of the SLC Transporters, Related to Figure 1

Genes (48): ABCA1 ABCA10 ABCA12 ABCA13 ABCA2 ABCA3 ABCA4 ABCA5 ABCA6 ABCA7 ABCA8 ABCA9 ABCB1 ABCB10 ABCB11 ABCB4 ABCB5 ABCB6 ABCB7 ABCB8 ABCB9 ABCC1 ABCC10 ABCC11 ABCC12 ABCC2 ABCC3 ABCC4 ABCC5 ABCC6 ABCC8 ABCC9 ABCD1 ABCD2 ABCD3 ABCD4 ABCE1 ABCF1 ABCF2 ABCF3 ABCG1 ABCG2 ABCG4 ABCG5 ABCG8 CFTR TAP1 TAP2
Column: mmc3.xlsx-RNA_tissue-ENSG; mmc3.xlsx-RNA_tissue-Gene; mmc3.xlsx-RNA_cell_line-ENSG; mmc3.xlsx-RNA_cell_line-Gene
Caption: following general comments (the full datasets are given in Supplemental Information: Tables S1 and **S2**)  Table S2. Expression Profiles of the ABC Transporters, Related to Figure 4

Paper: PMC5840522
